Paper: PMC7540986
Gene lists read by software from the paper's tables and supplementary files (Rummagene). Names were converted to human gene symbols, whatever the organism studied; row order is not kept.

Column: CAS-111-3893-s004.xlsx-TableS3-Unnamed_2
Caption: Table S3  Click here for additional data file
Genes (256): IMPACT, ZNF607, AARS1, UGDH, LRRC61, SLC25A20, PSMG1, TRIM4, PARP2, ALKBH3, POLE2, GMNN, CD8A, LGALS3, PNPLA4, KCTD5, ENOPH1, GRWD1, ZNF773, TRIM68, DFFA, CHMP6, CDKL2, PSMB8, ATP6V1D, ATP6V0B, ATP1B1, DYNLT3, ARFIP2, JMJD6, YTHDF1, CYP2R1, ACD, BLCAP, ZFP69, CMKLR1, HTATIP2, CD27, PAFAH1B1, ZDHHC6, MLEC, MICALL1, NMRAL1, GTF2E2, DNAJA3, AS3MT, ZNF22, FOSL1, MRPL19, ACTR3C, PMM2, HMGCR, CD274, STBD1, HSPD1, CSRP1, GPX1, ATG3, PXMP4, CMBL, FDFT1, HLA-DRB1, CCL5, HMOX1, TRAPPC3, GABPB1, NEK9, PNP, TYW3, SLC36A4, ZNF69, DHDDS, H2AJ, GRB10, DNAJB1, MCM3, CXCR6, HYOU1, ZDHHC4, NRAS, ADPRH, GALE, ABCB6, IFT70A, SLC35B1, AGK, SLC2A6, HEATR1, XKR8, ELAVL1, FKBP4, SP100, SETD6, TFDP1, RAI14, TMCO1, ECHDC2, CCDC85B, SPAG16, ZFP3, HLA-DQA1, CHAC1, TNFRSF1A, STAT1, PDCD1LG2, GFOD1, ZNF585A, DRAP1, CCDC86, IVD, BBS10, NME3, MYD88, GLI2, HDAC2, PPIC, PLK1, NISCH, TYW2, IER3, CRELD2, HSPA1A, TCERG1, PSMB10, HMGCS1, H2AC8, SH2D4A, ZNF512, NUP85, G3BP1, H2BC9, DDIT4, ABCF1, GALC, CCNJ, CASP7, RRAS2, ACLY, WDR35, ALDH7A1, CORO1A, TATDN2, ICAM3, OIP5, USP14, NUCB2, RPN1, HSPA4, GLRX, HLA-E, ACTL6A, CCNE2, VAPB, TGIF1, KIF5C, UBE2L6, CDKN1C, FAS, KIF2C, ITGB1BP1, ZNF550, CALU, TES, UBE2J1, HPRT1, MLH1, MSH6, ZNF529, ACVR1C, LPGAT1, GTF2A2, MLLT11, FCHSD1, TNFRSF10A, CENPA, NMNAT3, PRKAG2, DNTTIP2, EBP, HSD17B8, TRIB3, UTP14A, H2AZ2, ANO10, ITGAE, ZNF234, FKBP14, TIGIT, NKG7, RRS1, HERPUD1, BIRC3, MAT2A, THEM4, HIF1A, HSPB1, LENG9, NUP88, EXOSC4, RPIA, TXNRD1, RPL39L, TFCP2, MAD2L1, EPM2AIP1, LTBR, B3GALNT1, TPD52L2, PUF60, ZNF419, PHGDH, TCIRG1, SPR, TMEM109, ECD, TXNDC9, ECHDC1, RRP1B, CCDC122, FHL2, ZNF268, CSTF2T, DDX10, RFC5, DNAJA4, ZSCAN16, ZNF544, DUSP3, CXCL9, CD276, DUSP23, BRCA1, TOPBP1, IDO1, LAG3, KLHDC9, CHFR, TUBB6, CBR1, CCND3, FANCF, CSK, MAPKAPK3, FAM131A, CDC20, PMAIP1, WASF3, PRPF4, CTSZ, CHMP4A, FUZ, ACAT2, GNA11, OCIAD2, BHLHE40, NEK2
